Source: Rummagene, which extracts columns of genes from supplementary tables. Genes are given as human symbols even where the study used another organism, and not in the table's order.

Genes (927): HLA-B, EIF3L, CPSF1, CAVIN1, NOP58, MVP, EEF2, BLK, RPS10-NUDT3, MYL6, EIF4G3, DDX21, RPL9, KRT72, TNRC6B, DPF2, MRPL37, CYC1, MAP4, KPRP, NEXN, MTCH2, BASP1, DEFA1, MRPS31, HERC5, DSTN, ADAR, TUBB3, RPL39, TUBA1C, PARP12, MSN, RPL22, GNB2, CNP, TRIM29, RPS2, NAT10, MYH14, ZG16B, RAB11A, LETM1, RBM25, SLC25A1, WASF2, TXLNA, DDOST, RPS9, POTEJ, MRPS2, SMURF2, IMPDH2, CAPZB, XRN2, EZR, RPS25, NXF1, TNS1, AFAP1, HNRNPA0, DAZAP1, S100A11, RPS4Y1, ILF3, AP2B1, KRT76, LGALS1, ACTR3, GPD2, MRPS5, MED1, NEFL, VCP, JUP, PSMA6, SMARCC1, SNRPD2, ARID1A, TGM2, CTSD, SF3B3, BPIFA1, RANBP10, MYH11, SPART, HSPA9, TPM3, CLTCL1, PDIA6, EPS8, TNPO1, SLC2A1, GTF2I, SNRPB, RBM3, EEF1D, HNRNPH3, UGP2, PRPF40A, TUBB, ATP1A1, DDX1, TWF1, CD59, CSE1L, A2ML1, LIMA1, CTNNB1, MYLK, SND1, SBSN, ASCC3, CDK4, EIF2AK2, TJP1, NCCRP1, PPP1CC, PFN1, HSPD1, NOP2, DNAJC10, SNRPD3, DYNLL1, RPL35, RPL10A, KRT77, AMY1A, POLDIP3, PGAM1, ANXA8, FLII, ANXA7, DDX5, RACK1, ABI1, MCM3, ANXA2, GGCT, KRT5, PPIB, MYL9, H1-1, CTTN, COL8A1, CAT, POLR2B, FARSA, SFN, RTRAF, MME, RPL21, RPL19, KRAS, GNL3, KRT6C, UQCRC2, RPS5, MAN2A1, MKLN1, VDAC3, YTHDF3, ITIH2, SERBP1, RPS18, MPRIP, HNRNPL, SERPINB5, AGO1, RPL35A, RALY, SETSIP, DST, CSTB, USP9X, PSMA4, SNRNP70, KRT17, ZC3HAV1, TAGLN2, ARID1B, MED17, RPL22L1, RPN1, SHMT2, GSN, H3-3A, DDX3Y, SEC16A, HBA1, RPL23, APOD, RBM14, ILF2, KPNB1, SEC31A, ATP5PB, H2AX, OASL, CAMK2D, TSLIG3B, ELAVL1, SPTBN1, KHSRP, NT5E, TOP1, EIF4G1, HNRNPU, PLS3, BLMH, BSG, TOMM70, GNB1, GRN, DAPK3, TYMP, RPS15, FLNB, U2AF2, ACTG1, KRT2, XRCC6, YTHDF2, KRT6B, YBX1, FGFR2, H1-6, JSRP1, NUDT21, SPTBN2, YLPM1, AHCY, COPA, DDX3X, SLC25A6, CD47, HSP90AA1, HNRNPF, MYO18A, PDCD11, TUBAL3, RPL3, RPL23A, PRPF8, IQGAP2, CAD, STOM, PPP1R18, SRSF3, MX2, KRT3, ENO2, YWHAB, SMARCA5, RPL38, RPS29, SMARCE1, KRT78, GSTP1, SDHA, PSMB2, LGALS7, IFI16, RPSA, UPF1, CCNT1, LARP1, HNRNPA2B1, CARM1, CFL1, NDUFA9, SMARCC2, KRT16, HSPA5, CAV1, ABI2, LYZ, NONO, MAP1A, MAP7D1, PHB1, OAS1, TARDBP, SRSF6, S100A14, PRDX2, KRT10, PLIN3, CDK17, ATP1B3, RAB7A, RPL27, CAVIN2, RPS10, SRSF9, FUS, RPL5, CKAP4, WDR1, MYH4, UBAP2L, ACLY, ITIH3, EIF4A1, DSC2, TUBB2A, STAU1, TOP2A, TUBB6, CCT8, TRPV2, KRT27, DDX4, OAS3, H2AZ2, NCBP1, KRT86, SLC1A5, EIF2S3, U2AF1, DHX15, PLAT, SLC25A11, RPL6, ANXA4, SF3B2, LMNB1, EFTUD2, RPS27, EIF2S2, HSPG2, HNRNPD, KRT80, MAP1B, DHX29, RECQL, PRDX1, COLGALT1, PKP1, NCKAP1, SMARCA4, NCOA5, SFXN1, PIP, AGO3, CKAP5, INA, DSC3, BCL7C, RAN, FUBP1, CANX, CTNNA1, G3BP2, ARF4, RPL4, SRGAP2, DBN1, CEP170, VIM, A2M, HNRNPC, DYNC1H1, H4C1, MDH2, MYO1B, PPIA, RPL18, KRT14, TGM1, ARPC1B, CALR, YBX3, ATAD3A, RPL17, SNRPA1, SEC24C, KRT15, IARS1, HDLBP, RPL12, PPP1CB, KIF13A, GBE1, PSPC1, PCBP2, CYB5R1, SERPINB4, DHX9, PGK1, THRAP3, SMTN, GM2A, SSBP1, APEX1, LMNB2, HSPA1A, AP2M1, P4HB, EIF4G2, LMNA, NOLC1, EIF3B, ITGB1, RELCH, FUBP3, GNAI3, H1-2, HSPA2, SMARCD1, RPS14, MYBBP1A, ARFGAP1, RPL15, HSPB1, HNRNPH1, RPL13A, FAU, KRT71, HESX1, NEFH, CYFIP1, CALM1, CRABP2, PSMA3, APOL2, CBR1, SUPT16H, RPL27A, PLEC, SERPINB3, RPS19, MED24, STARD9, MRPS21, TFG, NME2, RPL36AL, PCMT1, TMOD3, ARMC8, GIGYF2, RAB10, RPS3, RPL37A, NDUFS1, GALNT2, IFIT3, SERPINE1, RPL26, TPR, SAMD9, RPL31, SAFB, SRSF5, MYH7, PGAM5, ATP5MF, DCD, LMO7, SAMM50, TIA1, ATXN2, SRRM1, PLOD1, SF3B1, HSD17B12, PICALM, SSRP1, ABCF1, RAB5C, H2BC11, EIF3A, KRT4, SYNPO2, NUMA1, HSD17B4, TRIM25, KRT79, DDX6, RPL8, PDLIM4, RPL10, MKI67, CDC42, CHERP, NOL6, ARHGAP22, SEC23A, DLST, PZP, CAPRIN1, H3C1, MYH10, IGF2BP3, ALYREF, PLOD2, S100A7, STAT1, DHX36, CTSV, ABLIM3, MYL12B, RPLP2, HRNR, FXR1, CNN3, CD44, LUZP1, ARSA, SLC25A24, PHB2, FGFR4, S100A9, ACTN4, MX1, KTN1, SERPINB12, LSM12, ANXA1, CAPZA2, STT3A, HNRNPK, TUBA1A, MARK2, NUFIP2, NAGK, EIF2S1, SPTB, RPL32, ANPEP, KRT84, HNRNPA3, ATAD3B, KRT6A, H2AC11, NOP56, XRCC5, MRPS22, EIF4E, DSC1, SURF4, GNAO1, TMED10, RPL24, YWHAE, GID8, DPF3, NOC4L, TCP1, PABPC4, SYNCRIP, NUCLEOLIN, ACTR2, CDC5L, ASPRV1, MRPS12, TRA2B, PIGR, PKM, TUBA4A, RTCB, RAI14, INF2, CTSB, LACTB, GAR1, HLA-A, KRT31, SSR1, SEMG2, RFX1, RPS17, FHL2, RPS27L, RMND5A, ENO1, KRT23, RBM17, ISG15, TPM4, MDH1, FBXO30, PXDN, PARVA, DDX24, RNH1, ZC3H15, RPS7, CRYAB, RPS12, CAPZA1, SNRPD1, TRIOBP, RRP1B, GAPDH, MED12, GDI2, ACTN1, ARG1, KPLCE, CFAP20, UBA1, CALU, TUBB4A, TUBB4B, TPM2, SFXN3, MAP4K4, PRKDC, SSB, PPP1CA, YWHAZ, TNS2, IVL, PA2G4, RPS13, ZFR, KRT85, PRDX6, H1-3, DDX23, AGPS, PLEKHA4, SF1, KRT9, APOBEC3A, MRPS27, CORO1C, MBP, SGSH, H2AC4, ARHGEF2, C1QBP, LRRFIP2, MRPS34, SNRNP200, PCBP1, SUGP2, SEC23B, CSRP1, COL1A1, IQGAP1, SPECC1L, TGM3, RPS27A, RALA, RHOC, IFIT2, MT-CO2, EIF5B, NMT1, PRPF6, SMARCB1, ARHGAP29, POF1B, DKC1, EIF4A3, TOP1MT, DECR1, SMARCA2, TOMM40, SERPINB2, ARF3, IGF2BP1, PRPF19, ARPC4, GFAP, POTEF, KIF16B, TM9SF3, MED14, PTCD3, THY1, DSP, RPL34, ASPH, AHNAK, HNRNPA1, RPS6, PPP1R9B, RBBP4, MAEA, UQCRC1, EEF1A1, EPPK1, DNAJA3, RPS20, TPT1, ACTB, ALDOA, RBMX, SFPQ, HELZ2, IFIT1, COX4I1, SEMG1, MATR3, DTX3L, SVIL, ATXN2L, H3-7, H1-5, HSPA8, RHOT2, EIF2A, G3BP1, S100A10, ALB, H2BC1, AP1B1, SLC25A3, GLUD1, RPS16, TIAL1, AZGP1, VDAC1, UQCRFS1, AFP, ATP5F1A, LDHA, EFHD2, ERO1A, AKAP8, HSP90B1, IGLL5, HNRNPR, RRAS2, MYH9, IMPA2, DDX50, RAC1, ATP5F1C, MRPS7, LGALS3BP, DNAJB4, NES, PDLIM7, S100A8, CDK9, SRSF4, YWHAQ, RPN2, PUF60, FLNC, RPS3A, AP2A1, HNRNPUL2, RAB1B, SEC13, CCT4, ACADVL, RPL13, PSMA7, CALD1, RPS11, CASP14, ACTC1, DDX17, KRT75, GNAI2, NPM1, TRIM3, MYL6B, U2SURP, ACTBL2, SNRNP40, TRIM22, GLYR1, ETV6, HBS1L, PTBP1, DSG1, RANBP9, SMARCD2, KIF14, FAM120A, H2BC13, RPS24, ALDH2, VARS1, EIF4E2, ARPC3, RPL11, SLC16A3, RRBP1, MACF1, FBL, RPL30, RPL7A, RPLP0, MYOF, NFKB2, CORO2B, RPL28, NEMF, TFRC, PPP1R12A, RBM39, TXN, CALML3, LTF, EEF1G, LDHB, ARPC2, RPS23, PTBP3, FN1, AGO2, NUP214, TJP2, RNMT, MARK3, FSCN1, RUVBL1, RAB13, DRG1, TNRC6A, PABPC1, HNRNPDL, ATP6V1A, ITPR3, KRT13, BANF1, RPS8, TUFM, CNOT12, PCYT1A, SMARCD3, HSP90AB1, HNRNPH2, YWHAG, KHDRBS2, RPL36, PALLD, SPTAN1, H1-4, MGAT1, VDAC2, CCT3, TLN2, EWSR1, DOCK7, CLTC, MYO1E, EVPL, CRIP2, POLR2A, DDX41, IMMT, WDR26, S100A2, NEFM, MYO5A, TPI1, PALM2AKAP2, TRIM21, DHX30, CYFIP2, TAF15, ACTL6A, HADHB, RPL7, RPS4X, DES, ATP2B1, FLNA, IGF2BP2, SLC25A5, TMED9, RPL18A, SRSF1, LRRC59, GFPT2, RSL1D1, MCM5, GSDMA, HNRNPAB, RPS26, ALDH1A3, TSLIG3A, HNRNPM, RELB, LGALS3, LYAR, SQSTM1, NARS1, HNRNPUL1, MYO6, HP1BP3, ATP5PO, MYO1D, HADHA, TOP2B, TKT, MACROH2A1, CTNND1, PAXBP1, SEC24B, NAP1L1, FABP5, PARP1, SNRPA, SRSF7, ATP5F1B, NNT, DUX4, BAZ1B, MRPL14, MYO1C, FLG2, MRPL16, TPM1, KHDRBS1, RPL14, CALML5, SEC22B, FYN, EMD, RDX, RPS15A, PDIA3, UBTF, MOV10, ERLIN2, KRT1, TLN1
Column: aaw7099_Data_S1.xlsx-Samples_Report_for_20180412_DeS-Unnamed_5
Caption: Data S1

Paper: PMC6905861
